Source: Rummagene, which extracts columns of genes from supplementary tables. Genes are given as human symbols even where the study used another organism, and not in the table's order.

Genes (20): ADGRV1, ARID1A, ATRX, CBL, FZR1, KMT2C, KMT2D, MDM2, MYO18A, PCLO, PDGFRB, PRDM9, PTCH1, SUFU, TCF3, TERT, TET2, TP53, TSC1, TSC2
Column: NIHMS1710671-supplement-Detailed_Sequencing_Variant_List.xlsx-Sheet1-Gene
Caption: additional clinical information was not available (n=2). All tumors showed morphological features of PEComas (**Supplemental File 1**)

Paper: PMC8671557
